Source: Rummagene, which extracts columns of genes from supplementary tables. Genes are given as human symbols even where the study used another organism, and not in the table's order.

Genes (11): PLAC8, C3, C7, SUPT20H, C4A, C5, C9, C2, C6, C12orf57, BBS9
Column: 11356_2021_Article_13310.nxml--Unnamed_0; 11356_2021_Article_13310.nxml--Criteria
Caption: obtained, the average solution values of alternatives for each criterion were obtained through Eq. 1**8**  Negative distance values of all alternatives to averageC1C2C3C4C5C6C7C8C9C10C11C12C13C14C15C16C17C18C19C20

Paper: PMC7941332
